Gene lists read by software from the paper's tables and supplementary files (Rummagene). Names were converted to human gene symbols, whatever the organism studied; row order is not kept.

Genes (175): ALX3 ALX4 AR ARX ATF4 BARHL2 BARX1 BCL6B BSX CEBPB CEBPD CEBPE CEBPG CENPB CPEB1 CREB3 CREB3L1 CUX1 DBP DLX1 DLX2 DLX3 DLX4 DLX6 DMBX1 DPRX ELF1 ELF5 ELK1 ELK3 ELK4 EMX2 EN1 ERG ESR1 ESX1 ETS1 ETV1 ETV4 ETV5 ETV6 EVX1 EVX2 FEV FLI1 FOXB1 FOXC1 FOXC2 FOXD2 FOXI1 FOXJ2 FOXJ3 FOXL1 FOXP3 GATA3 GBX1 GBX2 GCM1 GCM2 GLI2 GMEB2 GRHL1 GSC GSX2 HMX2 HNF4A HOXA10 HOXA2 HOXB13 HOXB2 HOXB3 HOXC10 HOXC11 HOXD12 HSF1 IRF7 ISX JDP2 KLF16 LBX2 LHX2 LHX6 LHX9 LMX1B MAFK MAX MEIS1 MEIS3 MEOX1 MEOX2 MGA MIXL1 MSX1 MYBL1 MYBL2 NFATC1 NFIA NFIL3 NFIX NKX2-3 NKX3-1 NKX3-2 NKX6-1 NKX6-2 NOTO NR2C2 NR2F1 NR2F6 NR3C1 NR3C2 ONECUT1 ONECUT3 OTX1 OTX2 PAX2 PAX7 PDX1 PHOX2A PHOX2B PITX1 PITX3 POU2F1 POU2F2 POU2F3 POU3F1 POU3F2 POU3F3 POU3F4 POU4F3 PROP1 PROX1 PRRX1 PRRX2 RARA RARG RAX2 RHOXF1 RORA RUNX3 RXRA RXRG SHOX SHOX2 SMAD3 SNAI2 SP1 SP3 SPDEF TBX15 TBX19 TBX2 TBX21 TCF3 TCF4 TEAD3 TFAP4 TFE3 TFEB THRA UNCX USF1 VAX1 VAX2 VSX1 VSX2 XBP1 YY1 YY2 ZBTB49 ZBTB7A ZBTB7B ZIC1 ZIC4 ZNF740 ZNF784
Column: MSB-13-910-s002.xlsx-TableEV1-TF
Caption: different TF families (for a complete list of datasets used in Fig 3, see **Table EV1**)  Table EV1  Click here for additional data file

Genes (205): ALX3 ALX4 AR ARX ATF4 BARHL2 BARX1 BCL6B BHLHE40 BHLHE41 BSX CEBPB CEBPD CEBPE CEBPG CENPB CPEB1 CREB3 CREB3L1 CUX1 DBP DLX1 DLX2 DLX3 DLX4 DLX6 DMBX1 DPRX DRGX EGR1 EGR2 EGR4 ELF1 ELF3 ELF5 ELK1 ELK3 ELK4 EMX2 EN1 ERG ESR1 ESX1 ETS1 ETV1 ETV4 ETV5 ETV6 EVX1 EVX2 FEV FLI1 FOXB1 FOXC1 FOXC2 FOXD2 FOXG1 FOXI1 FOXJ2 FOXJ3 FOXL1 FOXO4 FOXP3 GATA3 GBX1 GBX2 GCM1 GCM2 GLI2 GMEB2 GRHL1 GSC GSX2 HMX2 HNF4A HOMEZ HOXA10 HOXA2 HOXB13 HOXB2 HOXB3 HOXC10 HOXC11 HOXC12 HOXD12 HSF1 IRF7 IRX5 ISX JDP2 KLF14 KLF16 LBX2 LHX2 LHX6 LHX9 LMX1B MAFG MAFK MAX MEIS1 MEIS3 MEOX1 MEOX2 MGA MIXL1 MSX1 MYBL1 MYBL2 NFATC1 NFIA NFIL3 NFIX NHLH1 NKX2-3 NKX3-1 NKX3-2 NKX6-1 NKX6-2 NOTO NR2C2 NR2F1 NR2F6 NR3C1 NR3C2 ONECUT1 ONECUT2 ONECUT3 OTX1 OTX2 PAX2 PAX5 PAX7 PDX1 PHOX2A PHOX2B PITX1 PITX3 POU2F1 POU2F2 POU2F3 POU3F1 POU3F2 POU3F3 POU3F4 POU4F1 POU4F2 POU4F3 PROP1 PROX1 PRRX1 PRRX2 RARA RARG RAX2 RHOXF1 RORA RUNX3 RXRA RXRG SHOX SHOX2 SMAD3 SNAI2 SOX14 SOX4 SOX8 SOX9 SP1 SP3 SPDEF SPIB SRY TBX15 TBX19 TBX2 TBX20 TBX21 TBX4 TCF3 TCF4 TEAD3 TFAP4 TFE3 TFEB TGIF2 THRA UNCX USF1 VAX1 VAX2 VDR VSX1 VSX2 XBP1 YY1 YY2 ZBTB18 ZBTB49 ZBTB7A ZBTB7B ZIC1 ZIC4 ZNF740 ZNF784
Column: MSB-13-910-s004.xlsx-TableEV3-TF
Caption: TFAP (http://AtlasGeneticsOncology.org), and znf_BED (http://www.genecards.org). For the complete list of core consensus motifs, see **Table EV3**  Table EV3  Click here for additional data file

Genes (237): ALX3 ALX4 AR ARX ATF4 ATF7 BARHL2 BARX1 BATF3 BHLHA15 BHLHE22 BHLHE23 BHLHE40 BHLHE41 BMAL1 BSX CDX1 CDX2 CEBPB CEBPD CEBPE CEBPG CLOCK CREB3 CREB3L1 CTCF DBP DLX1 DLX2 DLX3 DLX4 DLX6 DMBX1 DPRX DRGX DUXA EGR1 EGR2 EGR3 EGR4 EMX1 EMX2 EN1 EN2 EOMES ESR1 ESRRA ESRRB ESRRG ESX1 EVX1 EVX2 FIGLA FOXB1 FOXC1 FOXC2 FOXD2 FOXD3 FOXI1 FOXJ2 FOXJ3 FOXL1 FOXO1 FOXO3 FOXO4 FOXO6 GBX1 GBX2 GLI2 GLIS1 GLIS2 GSC GSC2 GSX2 HES5 HES7 HESX1 HEY1 HEY2 HLF HMX1 HMX2 HMX3 HNF1A HNF1B HNF4A HOXA1 HOXA10 HOXA13 HOXA2 HOXB13 HOXB2 HOXB3 HOXB5 HOXC10 HOXC11 HOXC12 HOXC13 HOXD11 HOXD12 IRX2 IRX5 ISL2 ISX JDP2 KLF13 KLF14 KLF16 LBX2 LHX2 LHX6 LHX9 LMX1A LMX1B MAFF MAFK MAX MEOX1 MEOX2 MGA MIXL1 MLX MLXIPL MNT MSC MSX1 MSX2 MTF1 MYF6 NEUROD2 NEUROG2 NFE2 NFIL3 NHLH1 NKX2-3 NKX2-8 NKX3-1 NKX3-2 NKX6-1 NKX6-2 NOTO NR2C2 NR2E1 NR2F1 NR2F6 NR4A2 OLIG1 OLIG2 OLIG3 OTX1 OTX2 PDX1 PHOX2A PHOX2B PITX1 PITX3 POU1F1 POU2F1 POU2F2 POU2F3 POU3F1 POU3F3 POU3F4 POU4F1 POU4F2 POU4F3 POU5F1B POU6F2 PRDM1 PRDM4 PROP1 PRRX1 PRRX2 RARA RARB RARG RAX2 RHOXF1 RORA RXRA RXRB RXRG SCRT1 SCRT2 SHOX SHOX2 SNAI2 SP1 SP4 SP8 SREBF2 TBR1 TBX1 TBX15 TBX19 TBX2 TBX20 TBX21 TBX4 TBX5 TBXT TCF3 TCF4 TEF TFAP4 TFE3 TFEB TFEC THRB UNCX USF1 VAX1 VAX2 VDR VENTX VSX1 VSX2 XBP1 YY1 YY2 ZBTB18 ZBTB7A ZBTB7B ZIC1 ZIC3 ZIC4 ZKSCAN3 ZNF143 ZNF232 ZNF282 ZNF410 ZNF713 ZNF740 ZNF75A ZNF784 ZSCAN16 ZSCAN4
Column: MSB-13-910-s005.xlsx-TableEV4-tf
Caption: so, as many as 294 TFs were covered in the PCA (Fig 2; see **Table EV4**)  Table EV4  Click here for additional data file

Paper: PMC5327724
